Paper: PMC9468099
Source: Rummagene, which extracts columns of genes from supplementary tables. Genes are given as human symbols even where the study used another organism, and not in the table's order.

Column: 401_2022_2483_MOESM3_ESM.xlsx-T01-gene
Caption: Supplementary file 3 (XLSX 134 KB)
Genes (32): BCL11B, CALB2, CBLN2, CCL4, CD68, CLCA4, CLDN10, CUX2, ETNPPL, FOXP2, GFAP, GJA1, HLA-DPA1, MOBP, NEFM, OLR1, PAIP2B, PIK3AP1, PVALB, QDPR, RASGRF2, RORB, SATB2, SST, STON2, TAC1, TAC3, TMEM144, TPD52L1, TREM2, TSHZ2, VIP

Column: 401_2022_2483_MOESM3_ESM.xlsx-T02-gene
Caption: Supplementary file 3 (XLSX 134 KB)
Genes (47): ADNP, AIMP2, AKT1, ALOX5, APOE, APP, BDNF, BPIFA2, CRK, CX3CR1, DLG4, EIF2AK3, FKBP4, GABPA, GRAP2, GSK3B, HSP90AA1, HSPA4, IGLON5, LRRK2, MAPK1, MAPK14, MAPK8, MAPT, MSMB, NFE2L2, PARK7, PIN1, POLDIP2, PRNP, PSPH, PSPN, REG1A, RIDA, RMDN1, RMDN2, RMDN3, RNF19A, SGSM3, SIRT1, SNCA, SOD1, STXBP3, SYBU, TARDBP, TREM2, UBB

Column: 401_2022_2483_MOESM3_ESM.xlsx-T03-TF
Caption: Supplementary file 3 (XLSX 134 KB)
Genes (320): ALX3, ATF4, ATF7, BARX1, BATF3, BCL6B, BHLHE22, BHLHE23, BHLHE40, BHLHE41, BSX, CDX1, CDX2, CEBPA, CEBPB, CEBPD, CEBPE, CEBPG, CREB1, CREB3, CREB3L1, CTCF, DBP, DLX6, DMRT3, DUX4, DUXA, E2F3, E2F4, E2F6, E2F7, E2F8, EBF1, EGR1, EGR2, EGR3, EGR4, EHF, ELF1, ELF3, ELF4, ELF5, ELK1, ELK3, ELK4, EMX1, EMX2, EN1, EN2, EOMES, ERF, ERG, ESR1, ESR2, ESRRB, ESX1, ETS1, ETV1, ETV2, ETV3, ETV4, ETV5, ETV6, EVX1, EVX2, FEV, FIGLA, FLI1, FOS, FOSL1, FOSL2, FOXB1, FOXD1, FOXD2, FOXF2, FOXG1, FOXH1, FOXI1, FOXL1, FOXO3, FOXO4, FOXO6, FOXP1, FOXP2, FOXP3, GATA2, GATA3, GATA5, GBX1, GBX2, GCM1, GCM2, GLIS1, GLIS2, GLIS3, GRHL1, GSC, GSC2, GSX1, GSX2, HES5, HES7, HESX1, HEY1, HEY2, HIC2, HINFP, HLF, HMBOX1, HNF1B, HNF4G, HOXA10, HOXA2, HOXA5, HOXB13, HOXB2, HOXB3, HOXC10, HOXC11, HOXC12, HOXC13, HOXD11, HOXD12, HSF1, HSF2, HSF4, ID4, INSM1, IRF1, IRF2, IRF7, IRF8, IRF9, ISL2, ISX, JDP2, JUN, JUNB, JUND, KLF13, KLF14, KLF16, KLF5, LBX1, LBX2, LEF1, LHX2, LHX6, LHX9, LMX1A, LMX1B, MAFF, MAFG, MAFK, MAX, MEF2A, MEF2B, MEF2C, MEF2D, MEIS1, MEIS2, MEIS3, MEOX1, MEOX2, MGA, MIXL1, MLX, MLXIPL, MNT, MNX1, MSC, MSX1, MSX2, MTF1, MYBL1, MYBL2, MYF6, MZF1, NEUROD2, NEUROG2, NFATC2, NFATC3, NFE2, NFIA, NFIC, NFIL3, NFIX, NFKB1, NFKB2, NFYA, NFYB, NHLH1, NKX2-3, NKX6-1, NKX6-2, NOTO, NR2C2, NR2F1, NR3C1, NR3C2, NR4A2, NRF1, NRL, OLIG1, ONECUT2, ONECUT3, OTX1, OTX2, PAX1, PAX3, PAX4, PAX5, PAX7, PAX9, PBX1, PDX1, PITX3, PKNOX1, PKNOX2, PLAG1, POU1F1, POU2F1, POU2F2, POU3F1, POU3F3, POU3F4, POU4F1, POU5F1B, POU6F1, POU6F2, PPARG, PRDM1, PROP1, PROX1, PRRX1, RARA, RAX, RAX2, REL, RELA, REST, RORA, RREB1, RUNX3, RXRB, RXRG, SCRT1, SCRT2, SHOX, SMAD3, SNAI2, SOX10, SOX21, SOX4, SOX8, SOX9, SP1, SP2, SP3, SP4, SP8, SPDEF, SPI1, SPIB, SPIC, SREBF1, SREBF2, SRF, STAT1, STAT3, TBR1, TBX1, TBX15, TBX19, TBX2, TBX20, TBX21, TBX4, TBX5, TCF3, TCF4, TCF7L2, TEAD1, TEAD3, TEAD4, TEF, TFAP2A, TFAP4, TFE3, TFEB, TFEC, TGIF1, TGIF2, THAP1, TP53, TP63, UNCX, USF1, USF2, VAX1, VAX2, VENTX, VSX1, VSX2, XBP1, YY1, YY2, ZBED1, ZBTB18, ZBTB33, ZBTB7A, ZEB1, ZIC1, ZIC3, ZIC4, ZNF143, ZNF263, ZNF354C, ZNF410, ZNF740

Column: 401_2022_2483_MOESM3_ESM.xlsx-T04-TF
Caption: Supplementary file 3 (XLSX 134 KB)
Genes (13): ALX3, EN1, HES7, HOXA10, ISX, LHX9, MAFK, MYBL2, NRL, POU4F3, PPARG, RAX2, REL
